Paper: PMC12066725
Gene lists read by software from the paper's tables and supplementary files (Rummagene). Names were converted to human gene symbols, whatever the organism studied; row order is not kept.

Column: 41598_2025_Article_93169.nxml-Table_1-KEGG_ID
Genes (20): ASAH1, CD36, IRS2, PLA2G4A, HK2, PIK3R1, CTSD, FOXO1, PTGS1, PER2, GADD45B, AKT3, KITLG, PLCB4, IGFBP3, NPAS2, FOS, PTK2B, SORBS1, BHLHE40

Column: 41598_2025_Article_93169.nxml-Table_1-Name
Genes (7): AKT3, HK2, MAP2K6, PLCB4, FASN, PER3, LEPR

Column: 41598_2025_Article_93169.nxml-Table_2-Name
Genes (5): CCND1, CD36, MAP2K6, ABCA1, COMP

Column: 41598_2025_Article_93169.nxml-Table_3-KEGG_ID
Genes (27): IFNGR1, PTGS1, PTEN, NFKBIA, IL6, BHLHE40, INPP5A, CDK1, PTGS2, NPAS2, CCNB1, PLA2G4A, HK2, TBC1D4, KITLG, WASF3, ANGPT1, SQSTM1, FOS, PIK3R1, SLC22A3, INPP4B, PDGFD, IMPA2, HMOX1, PLCB4, PTK2B

Column: 41598_2025_Article_93169.nxml-Table_3-Name
Genes (8): PLCB4, TEK, ADRB3, PER3, CREB5, CCND1, FASN, FOS

Column: 41598_2025_93169_MOESM1_ESM.xlsx-Supplementary_Table_2-Supplementary_Table_2_Primer_sequences_of_the_study
Genes (5): ACTB, PTGS1, PER2, CYP1A1, NPAS2

Column: 41598_2025_93169_MOESM1_ESM.xlsx-Supplementary_Table_4-Unnamed_8
Genes (133): RNF150, COL21A1, HSPB7, LRRC75A, ANKRD54, PNP, TBC1D4, KRT14, SFRP1, SHISAL1, KRT19, HNRNPR, PODXL, PCDH10, KRT16, CRISPLD2, KRT18, KRT7, NTRK3, TNFRSF21, EBF2, CKB, PRSS12, TNFRSF11B, GRIK2, FDFT1, CNN1, FMN1, PRELP, STC1, RASSF4, AK6, RRAD, LHX9, ALPL, WFDC1, FGFR2, ITIH5, ZNF367, IRF9, PIK3C2A, ZFPM2, OPCML, METRNL, RSPO2, HR, ARMH2, RPL7A, HMOX1, VPS28, C11orf87, COL8A2, ESM1, MXRA5, NFIB, NDNF, GPNMB, TNS3, THNSL2, DTNA, VWA5A, HAPLN1, BHMT2, RRM2, HTR1F, MRGPRF, CHORDC1, IL18, SPC25, PRMT5, MXI1, LSP1, ACTC1, BRINP1, PRKACA, SMAD5, PCOLCE2, COMP, CC2D2B, TIMP3, SQSTM1, CD36, TET1, ENPP2, RIMS1, MAPK10, PLAT, HEPH, TLE1, LMOD1, PADI2, PTEN, SDC1, IMMP1L, RAD51AP1, GALNT3, CCKAR, LOC128031836, DYRK1B, UCHL1, CTNND2, CDH6, PODN, PDK3, CCND1, TNFRSF10A, AGMO, ADAM33, FLG, POMT2, MEIS2, GTF2H1, CPXM2, FSTL3, CYFIP2, TMEM200A, GLDN, FIBIN, HBP1, PKD1L1, DHRS1, PAMR1, TEK, MAP2K6, RAD50, IRX1, ABCA1, SSR3, FBN2, ATP2B3, MME, NCAM1, ADGRG1

Column: 41598_2025_93169_MOESM1_ESM.xlsx-Supplementary_Table_4-Unnamed_16
Genes (367): NEO1, ANKS1B, KCNK6, PDE4D, STAT2, NRP2, PAPPA, CCN4, BIRC5, CTSD, RASA1, MAN1C1, COL21A1, DEPDC1, PLA2G4A, HNRNPA1L3, CEACAM19, MYBL1, ITGA4, OLAH, BDNF, SLC20A1, GTF2H1, SACS, KRT16, TBC1D4, RGMB, DTNA, PCDH19, ODC1, PEAR1, INPP5A, FASN, DEPDC1B, LOC128092250, CD200, LAMA3, CREB5, SPAG17, RAB31, STMN3, SORT1, ABCA9, LIMA1, C1QTNF1, CEP55, ADAMTSL1, FOS, PAK3, DLGAP5, PAX9, RPL7A, EPGN, IMPA2, KLF9, PIK3R1, SERPINB7, RIMS1, CDK15, CALCOCO2, CTNNAL1, IL7R, TMTC1, VEGFA, PCOLCE2, TRIM8, DRAP1, COL7A1, PPP1R14A, NEK2, GPNMB, SLC4A4, FABP2, EPCAM, ARHGEF19, ABCA10, TNFRSF11B, PALM2AKAP2, CYP19A1, COL11A1, MAP3K20, AR, RFX8, TOP2A, USP53, SFRP1, APELA, TIMP3, KPNA2, CIART, SMC4, SERTAD2, IL11, CCDC54, GAS1, GPX7, SYNDIG1, NEK7, GLTP, ANKRD6, CENPF, NXPH3, LOXL1, RGCC, INPP4B, SAMHD1, EFHD2, PDPN, MEDAG, NTM, TNS3, MFAP3L, IRX1, WASF3, KCNN4, APOL2, OPCML, POMT2, IFNE, PLEKHG4, DEPP1, TENM2, GJC1, SLC22A3, B3GNT5, ABCA1, DCAF15, JCAD, NRCAM, SHOX, C11orf87, SCNN1A, KCNQ5, NEDD4L, PLAU, INHBB, FBN2, RNF144B, PIR, PLAUR, C12orf56, CCND1, PTGS2, SACK1D, SELENOP, FMOD, COMP, LOXL4, P3H2, LEPR, TBX18, PDGFD, CHMP1B, COBLL1, HPS5, TLL2, KIF20B, CHD8, IQGAP3, AOX1, TEX2, HAPLN1, ENPP1, SPDL1, PDE1A, LFNG, CCNB1, MX2, FAM156A, ZIC4, CKB, NTRK2, IKZF2, PLXNA4, KIF13B, DNAJC6, WDR81, PLCB4, GK5, OSBPL5, NFKBIA, CORO7, CKAP2, CSF1, DAB2, MYCT1, RGS3, HGF, IFNGR1, SOX9, CSF2RB, ERMARD, TMEM131L, SPON2, KRT81, F3, ANKRD13A, H2AC13, SUSD2, KSR1, CENPE, RUNX2, GLIPR1, CLK2, PLXDC2, TMPO, HSPB7, HMOX1, MMP15, ITGA10, CIDEC, IFI6, IL16, SFXN2, CDCA2, CLDN11, EFNB1, TSC22D3, FLG, GSTT2B, BHLHE40, SLC46A3, CCKAR, TMEM164, CCNF, CCDC68, FAM43A, KRT18, EYA4, RAPH1, TM4SF1, ABCA8, KLHL24, ALOX15B, IGSF10, KIAA0040, CTNNB1, SCUBE3, PTEN, PPARG, CDH19, FKBP5, TEK, FMO3, ANGPT1, PLEKHN1, ARRDC2, ITGA5, ANLN, MME, RARRES2, CEMIP, TOX, FOXD1, MT2A, RGS4, CHI3L1, PDK4, FHL1, BDKRB1, CAMK2N1, TPX2, CDK1, PER3, PRRC2A, HAS2, AGMO, MOK, PRELP, RRAGD, EVA1C, ADRB3, TGM2, ARHGAP29, FBXO32, FBLN5, NFIA, CXCL12, PLSCR4, ITGA7, MASP1, NRIP3, KCNT2, UAP1, PSTPIP1, KRT19, SVEP1, IL1R1, IGFBP2, DCBLD2, EXTL1, CDCA7, UAP1L1, RACK1, PTGS1, NPAS2, KIF14, DPP4, PALM, DMKN, BEX1, DIAPH3, KCNE4, HBEGF, CKAP2L, WNK4, GTF2A1L, KITLG, PRRX2, HK2, NEFM, FGF5, CIITA, LOC128031836, VCAM1, CPM, AKR1C1, ROR2, EPHA2, AFAP1, PLK2, IL7, OMD, CLN3, IFI44L, CDCA8, CLDN14, UBE2C, PANK4, ENC1, TUT4, KLHL13, TCEAL4, SORBS1, SEMA3A, TROAP, PTK2B, RAP2A, MBP, KRT14, CAT, HJURP, ANKRD54, APBB2, CRISPLD2, CITED2, DMD, SCARA3, HCLS1, CPA4, PNP, IL6, ST6GAL1, TIAM1, YPEL2, LDB2, PID1, ZNF608, FAT4, TPST2, HRURF, SOX4, ADGRL4, EFCAB11, HPCAL1, SQSTM1, C18orf54

Column: 41598_2025_93169_MOESM1_ESM.xlsx-Supplementary_Table_4-Unnamed_24
Genes (50): DYRK1B, KCTD12, CDK7, SLC43A2, EDN1, TIPARP, NTN4, BFAR, CHORDC1, EGR1, IMMP1L, GDF5, NR4A1, SYNE2, STC2, EEF1B2, SGK1, CXCL2, FAM43A, PLSCR3, CXCL8, SPRY2, TAF15, DNAJC5, KCNK2, WNT5A, SURF4, FDFT1, EPGN, LRRC75A, NR4A2, PTGS2, CYP1A1, RACK1, LSP1, SPC25, CUTA, PLXNA4, INSIG1, FOS, PPFIA1, MBOAT7, ECH1, HSPB7, EEF1D, CASTOR1, PRRC2A, RAD51D, EGR2, CYP1B1

Column: 41598_2025_93169_MOESM1_ESM.xlsx-Supplementary_Table_4-Unnamed_28
Genes (120): ITPK1, MBOAT7, PLXNA4, SERPINB10, GDF5, SESN3, PEX5, PCDH1, ARSI, INHBB, DAB2, PRRC2A, SLC38A5, C1orf198, VAV3, COL6A2, SCD, CDK18, INSIG1, TNFAIP3, SORT1, MLPH, IGFBP2, OTOGL, SECTM1, ARMH2, ARHGAP5, VPS28, CRYAB, IFI44L, TMEM47, TINF2, MFAP5, RND3, COLEC12, DCAF11, MAPK10, ITGA7, IRF9, RASSF4, COLGALT2, CALCRL, RAB27B, KCNK2, PTEN, DHRS4, PDE5A, MYBL1, TIPARP, KCTD12, SMIM43, CYP1B1, MAP3K20, SPRY2, SLC30A1, PCDH10, VEGFA, EPGN, NEK7, EXTL1, DHRS1, CITED2, CXCL8, ID4, POMT2, FHL1, SERPINA1, GTF2H1, RIMKLB, POMZP3, STC2, CYP1A1, ANPEP, CRISPLD2, AEBP1, KRT16, CYTIP, ADGRD1, GPNMB, ZBED6, SORBS2, PRKACA, CKAP2, AKAP6, PLTP, FAM43A, CD74, BMAL2, HNRNPR, CARD10, COL5A3, SNTB1, GPC4, IL16, FOXQ1, SYT12, ACAN, APOC1, PUF60, WNT5A, DMKN, MME, VCAM1, KCTD20, PLD5, MSR1, CHI3L1, HAPLN1, TAPBP, CD24, SHISAL1, GPR68, VDR, ADGRG1, ANK3, SQSTM1, RIMS1, IL7R, CKB, ANKRD54

Column: 41598_2025_93169_MOESM1_ESM.xlsx-Supplementary_Table_4-Unnamed_32
Genes (40): KRT19, KCNT2, TIPARP, USP53, DRAP1, GDF5, CARD10, PIK3R1, DKC1, ACADM, RACK1, PANK4, YJU2, BMERB1, ABCA10, KCTD12, KCNN4, CIART, CYP1B1, ARAP1, SBSN, CFH, ABCA8, ABL1, ARHGAP8, DCAF11, AKT3, KRT16, RAB7B, DCAF15, EIF3C, CYP1A1, LRP5, COPE, ROGDI, CASTOR1, AK6, PRKACA, DMD, RABGGTA

Column: 41598_2025_93169_MOESM1_ESM.xlsx-Supplementary_Table_5-Unnamed_8
Genes (65): ACTG2, LHX9, ZIC4, RAD51D, CTNND2, SERPINF1, COLEC12, COL21A1, VPS28, APCDD1L, CDH3, CDK7, SHISAL1, ZIC1, FHAD1, RGS4, SBSN, MXRA5, GMPR2, EEF1D, C5orf46, DMD, NCAM1, TINF2, CUTA, TIMP3, KRT19, SURF4, SDC1, DYRK1B, ATRNL1, SERAC1, KRT14, KRT18, CTTN, INHBB, SERPINA1, OLFM2, SLC43A2, PTGDS, RNF150, NR4A2, KRT7, COL4A4, GPNMB, SERPINA9, PCDH1, IL32, AEBP1, MALL, RAB27B, FMO3, ITGA8, EGR1, NKX6-1, OTOGL, CNN1, CDH6, NEFM, FOS, TET3, DNAJC5, ALPL, NR4A1, PLSCR3

Column: 41598_2025_93169_MOESM1_ESM.xlsx-Supplementary_Table_5-Unnamed_16
Genes (209): LAMA1, ZFPM2, FSTL3, AHNAK2, TMTC1, GAS2L3, ARRDC2, RGMB, LCNL1, RGPD8, PPP1R14A, XRCC2, NEK2, FMO3, APCDD1L, CKAP2L, ACAN, CIP2A, SORBS1, ZNF519, RAD51AP1, MED22, FANCL, CDCA2, ADAMTS5, LRRC17, CIITA, SBSPON, HELLS, TINF2, FRAS1, GPNMB, WNT7B, FOXO1, SPDL1, RGCC, RFX8, ASB5, CCDC14, RAMP1, AGMO, FANCI, ISG15, PRELP, HJURP, MMS22L, DST, GOLGB1, NTRK2, BRD2, CDC25C, CNN1, FAM120B, APOL2, LBH, TMPO, KCNE4, LDB2, ALOX15B, MBOAT7, TAF15, FGF2, LOC102724560, ACTA2, DEPP1, COL21A1, FKBP5, RRM2, COL11A1, SERPINA1, CDCA7, KRT14, FOS, SHOX2, PODN, IFI6, FBLIM1, MYBL1, NXPH3, C1orf198, KIF14, ALDH1B1, ADGRL4, FSBP, NOG, ENPP1, GPC4, MKI67, EPB41L3, EPGN, CXCL2, ADGRL2, NCALD, ZGRF1, CD24, CHMP4A, DLGAP5, VPS28, SUSD2, NR4A1, TCEAL4, HES4, ANLN, CKAP2, FLG, FASN, CEP55, COL4A4, FDFT1, PPFIBP2, C1QTNF5, ITIH5, JDP2, SYT12, SURF4, MYSM1, KNL1, C18orf54, DEPDC1, RALGPS2, ST6GAL1, DAXX, CD74, TOP2A, CCDC3, PCDH7, HFM1, ANKRD26, HMMR, DHRS4, ROR2, IFI27L1, MEIS3, POU2F2, B2M, SMC4, RRAGD, PPAT, CD226, ARRDC3, PALM, HSD17B6, PLXDC1, CENPE, ASPM, ITGB8, PCDH19, SORT1, CORO7, COLEC12, CEP128, PBK, KIF18A, CXCL12, AK6, SFRP1, CDK1, GAS1, TM4SF1, FAM156B, TTK, PLOD2, ITPK1, ADGRD1, ABHD4, BRIP1, RACGAP1, SMC2, TRAPPC4, H2AJ, CLSPN, LMOD1, CENPK, ZNHIT3, NCAPG2, SGO1, EFHD1, CHI3L1, COMP, CCHCR1, FBLN5, SHCBP1, CENPF, GSTT2B, ACTC1, MMP15, GINS1, SERPINA3, DACT1, NMRAL1, CCDC150, CRYAB, CLU, ACTG2, TSC22D3, FMOD, E2F8, HYAL1, MLPH, DCBLD2, HAS2, PLAU, AQP1, TEK, PTK2B, PCDH10, SHOX, KANSL1, CXCL8

Column: 41598_2025_93169_MOESM1_ESM.xlsx-Supplementary_Table_9-Unnamed_1
Genes (40): COMP, ALPL, SPON2, NDNF, VEGFA, CTSD, FMOD, CCN4, FRAS1, OLFML2B, FBN2, NCAM1, MMP17, CXCL12, CHI3L1, LUM, PRELP, TIMP4, COL18A1, P3H2, RARRES2, WNT5A, TGM2, TNFRSF11B, MXRA5, VWA1, COL11A1, FLG, COL15A1, LAMA3, FGFR2, BCAM, CSTB, EFNA5, TGFB2, PCOLCE, LAMA2, MMP15, PODN, FBLN5

Column: 41598_2025_93169_MOESM1_ESM.xlsx-Supplementary_Table_9-Unnamed_2
Genes (25): PODN, OLFML2B, CHI3L1, COL18A1, COL8A2, OLFML2A, FBLN5, MXRA5, EFNA5, COMP, OTOGL, NCAM1, PRELP, GPC1, FLG, GPC4, COL15A1, COL11A1, CXCL12, FMOD, MMP17, CTSD, MMP15, FRAS1, TIMP4

Column: 41598_2025_93169_MOESM1_ESM.xlsx-Supplementary_Table_9-Unnamed_4
Genes (39): TIMP4, PCOLCE, OLFML2B, NDNF, COL18A1, FRAS1, PRELP, RARRES2, NCAM1, EFNA5, VEGFA, VWA1, MXRA5, ALPL, FBN2, PODN, FBLN5, TGM2, BCAM, CHI3L1, FMOD, COMP, COL11A1, COL15A1, MMP17, MMP15, WNT5A, LAMA3, FLG, CCN4, LAMA2, TNFRSF11B, SPON2, TGFB2, LUM, CSTB, P3H2, CXCL12, CTSD

Column: 41598_2025_93169_MOESM1_ESM.xlsx-Supplementary_Table_9-Unnamed_7
Genes (26): FBN2, CXCL12, FBLN5, EFNA5, MXRA5, P3H2, COL15A1, LAMA2, PODN, CSTB, TGM2, FGFR2, NCAM1, COL18A1, PCOLCE, CTSD, BCAM, COMP, FLG, FMOD, LUM, RARRES2, PRELP, TGFB2, VWA1, WNT5A

Column: 41598_2025_93169_MOESM1_ESM.xlsx-Supplementary_Table_9-Unnamed_8
Genes (16): MXRA5, FLG, PODN, COL11A1, EFNA5, FMOD, COL8A2, CXCL12, GPC1, FBLN5, PRELP, NCAM1, COMP, COL18A1, CTSD, COL15A1

Column: 41598_2025_93169_MOESM1_ESM.xlsx-Supplementary_Table_12-Unnamed_3
Genes (42): FABP2, KRT16, FABP5, TLR4, HBEGF, VCAM1, CTSD, CYP27A1, CXCL8, CLDN14, PIK3R1, ITGA7, MT1M, ITGA5, IL1R1, LAMA2, CD36, CACNB2, STEAP2, PLCB4, CXCL2, CLDN11, FOS, PTK2B, GADD45B, ATP1A1, KRT19, CSF1, KRT14, ITGA10, CACNA2D1, AKT3, KRT18, CXCL12, FKBP5, CTNNB1, JUN, FABP3, IL11, SORBS1, ACTC1, MT2A

Column: 41598_2025_93169_MOESM1_ESM.xlsx-Supplementary_Table_13-Unnamed_3
Genes (16): KRT18, FOS, KRT19, HMOX1, HEPH, NCAM1, ITGA8, CD36, EGR1, PRKACA, COMP, ATP2B3, KRT14, KRT16, SDC1, COL4A4

Column: 41598_2025_93169_MOESM1_ESM.xlsx-Supplementary_Table_14-Unnamed_3
Genes (30): FOXO1, NFKBIA, CTNNB1, PTGS2, PIK3R1, FGF5, WNT7B, IL6, CXCL12, STAT2, HGF, LAMA3, AR, PLCB4, PPARG, IL7, HMOX1, IFNGR1, FOS, PTEN, IL7R, CSF2RB, CCND1, CXCL8, KITLG, BDKRB1, COL4A4, GSTT2B, FGF2, LAMA1
